Paper: PMC9649690
Source: Rummagene, which extracts columns of genes from supplementary tables. Genes are given as human symbols even where the study used another organism, and not in the table's order.

Column: 41467_2022_34568_MOESM9_ESM.xlsx-Fig_3b-Fig_3b_The_numbers_of_regulated_transcripts_for_each_RBP; 41467_2022_34568_MOESM9_ESM.xlsx-Supplementary_Fig_15b-Supplementary_Fig_15b_The_numbers_of_annotated_and_unannotated_transcripts_regulated_by_each_RBP; 41467_2022_34568_MOESM6_ESM.xlsx-Supplementary_Data_4-Unnamed_2
Caption: pairs (see “Methods”). A high-confidence regulatory network that consisted of 129 different RBPs and **4**  Dataset 4
Genes (129): FMR1 XRN2 UCHL5 RBM22 RBM15 SRSF7 NCBP2 FUBP3 DDX59 DKC1 PUM1 AKAP8L BUD13 ZRANB2 U2AF1 SSB SAFB2 CPSF6 GRWD1 SLTM NOL12 SRSF1 HNRNPK UPF1 RPS11 GTF2F1 KHDRBS1 AGGF1 FAM120A APOBEC3C CSTF2T QKI HNRNPM TRA2A AQR FXR2 DDX51 TARDBP NPM1 HNRNPA1 KHSRP PUM2 PCBP2 ZC3H8 ABCF1 DDX52 FASTKD4 EIF3G PTBP1 HNRNPU SUPV3L1 FASTKD2 DDX24 AATF RBFOX2 BCCIP METAP2 MTPAP SF3B1 NSUN2 DDX3X HNRNPL RO60 EIF3D PRPF8 DDX21 PPIG GPKOW PRPF4 EFTUD2 SFPQ UTP18 LARP4 SERBP1 TIA1 SLBP EWSR1 SUB1 YBX3 TAF15 SRSF9 FXR1 FTO XPO5 SF3A3 PCBP1 NONO IGF2BP1 SUGP2 XRCC6 G3BP1 AKAP1 PPIL4 DDX55 U2AF2 PABPC4 AARS1 DROSHA ILF3 DDX6 HNRNPC HNRNPUL1 SND1 PHF6 LSM11 DHX30 HLTF GRSF1 EIF4G2 BCLAF1 LIN28B GEMIN5 WRN NKRF FKBP4 PUS1 FUS IGF2BP3 LARP7 SBDS CPEB4 TIAL1 WDR43 IGF2BP2 MATR3 SF3B4 NIP7 SMNDC1 CSTF2

Column: 41467_2022_34568_MOESM9_ESM.xlsx-Fig_3d-Fig_3d_The_enrichment_of_regulated_transcripts_in_biological_hallmarks_across_different_RBPs
Genes (105): AATF LIN28B DDX51 FAM120A UPF1 BCLAF1 BUD13 TRA2A RBM15 KHDRBS1 PHF6 QKI DROSHA CPEB4 FUS SLTM AKAP8L GEMIN5 NKRF SMNDC1 RBM22 PTBP1 DDX52 CPSF6 SF3A3 TARDBP HNRNPM DDX59 TIAL1 SRSF7 SAFB2 XPO5 FXR2 SFPQ PCBP1 PCBP2 FUBP3 PABPC4 PUM1 ILF3 DDX55 GTF2F1 DHX30 KHSRP FASTKD2 AQR NONO TIA1 NOL12 PUM2 SUGP2 PPIG MATR3 LARP4 FXR1 IGF2BP1 IGF2BP3 MTPAP EWSR1 FMR1 DDX3X METAP2 HNRNPUL1 EFTUD2 U2AF2 XRCC6 GRSF1 HLTF HNRNPC FTO EIF3G HNRNPK UCHL5 HNRNPL IGF2BP2 LSM11 YBX3 EIF4G2 GRWD1 TAF15 SND1 DKC1 GPKOW SRSF1 SRSF9 APOBEC3C SF3B4 CSTF2T NCBP2 AKAP1 SUPV3L1 XRN2 U2AF1 FKBP4 CSTF2 SUB1 RO60 AGGF1 PRPF4 G3BP1 DDX6 PRPF8 RBFOX2 DDX24 EIF3D

Column: 41467_2022_34568_MOESM9_ESM.xlsx-Fig_3e-Unnamed_2
Genes (71): GPKOW PUM1 HNRNPK PPIG KHSRP MATR3 PABPC4 ILF3 FTO SUPV3L1 TIA1 PCBP1 UPF1 RBM15 FMR1 CPEB4 DDX6 PUM2 CPSF6 YBX3 RBFOX2 SMNDC1 SND1 TIAL1 FASTKD2 LARP4 TAF15 HNRNPL BUD13 NCBP2 SRSF1 NONO APOBEC3C GEMIN5 SRSF7 U2AF1 CSTF2T QKI IGF2BP1 LSM11 CSTF2 RBM22 PRPF4 TARDBP PCBP2 LIN28B SUGP2 TRA2A SRSF9 AKAP8L FXR1 DDX52 FUS EWSR1 FXR2 PRPF8 BCLAF1 XRN2 G3BP1 EFTUD2 SF3A3 U2AF2 SF3B4 HNRNPM AQR HNRNPC MTPAP IGF2BP3 RO60 PTBP1 DKC1

Column: 41467_2022_34568_MOESM9_ESM.xlsx-Supplementary_Fig_9a-Supplemental_Fig_9a_The_number_of_transcripts_that_are_positively_or_negatively_regulated_by_individual_RBPs
Genes (131): SAFB2 KHDRBS1 EIF4G2 KHSRP FXR1 HLTF PUM1 UTP18 APOBEC3C BCLAF1 AGGF1 SF3B4 GRSF1 RBM22 SBDS PRPF8 PUS1 SND1 FTO TIA1 ILF3 U2AF1 DDX51 CPSF6 MATR3 UPF1 EFTUD2 AKAP8L SRSF9 HNRNPA1 FMR1 G3BP1 TARDBP PABPC4 HNRNPK SUB1 DROSHA WDR43 PPIG IGF2BP1 MTPAP ZC3H8 GTF2F1 NKRF FKBP4 UCHL5 NCBP2 TAF15 PHF6 TIAL1 METAP2 NPM1 DHX30 DDX3X GPKOW HNRNPU XPO5 RPS11 BUD13 QKI NONO HNRNPC LSM11 DKC1 NIP7 HNRNPM PUM2 NSUN2 FUS PCBP1 UTP3 LARP7 NOL12 WRN SERBP1 WDR3 CSTF2 FXR2 SFPQ DDX59 RBFOX2 SLTM DDX21 FAM120A DDX52 SMNDC1 PTBP1 RO60 YBX3 U2AF2 FUBP3 AQR RBM15 BCCIP SRSF7 SF3A3 CSTF2T PCBP2 IGF2BP3 EWSR1 SLBP AKAP1 PPIL4 EIF3G HNRNPUL1 ABCF1 LIN28B SRSF1 XRCC6 CPEB4 GRWD1 GEMIN5 LARP4 AARS1 FASTKD4 IGF2BP2 AATF FASTKD2 XRN2 ZRANB2 SUPV3L1 HNRNPL PRPF4 EIF3D DDX55 SSB DDX24 SF3B1 TRA2A SUGP2 DDX6

Column: 41467_2022_34568_MOESM9_ESM.xlsx-Supplementary_Fig_9b-Supplementary_Fig_9b_The_median_dependency_scores_and_the_numbers_of_cell_lines_as_essential_genes_for_each_RBP_gene
Genes (1662): TRMT13 CTNNA1 DHX58 PPIB MRPL30 SPATS2 BYSL CCDC137 NUFIP1 MRPL2 RPL23 EIF2B4 AGO4 QTRT2 DAP3 TSEN15 MRM3 DDX39A SRA1 SUCLG1 APTX SUGP2 IPO9 WDR36 ZNF239 CLK2 MRPL54 DALRD3 FXR1 MARS1 NOL7 PNO1 EIF5A2 RBM11 EED APOBEC1 ZC3HC1 NKRF TDRD3 DYNC1LI1 MIF4GD RPL10A CTU1 SNRNP70 REXO4 AFF2 WARS1 IFIT1 SUB1 ERI2 RPL22L1 ENDOU RPL36AL DDX60L SCAF1 PINX1 UBA52 CCNT2 RPL36A ZC3H8 PARP12 LARP4B HERC5 H1-5 STIP1 RPS5 KRR1 MRPS27 QARS1 TCOF1 SNRNP48 RPL4 RBPMS2 PRRC2C GATC RC3H1 HSPE1 RBM14 ESF1 PCBP3 U2SURP PSPC1 LSM14B TRMT10C SLC25A5 EIF4ENIF1 SUZ12 CLP1 TDRD1 RPL14 SRSF10 ZNF473 HARS2 TRIM21 EIF3D AGGF1 ADAT1 ERN1 MRPL23 RNASE4 LARP6 DDX51 LIN28B NSRP1 EFL1 DUS3L RPS18 RNGTT CISD2 TST LSG1 EEF1G DSP SF3B3 CLNS1A ATXN1L XRN2 NSUN7 RPL19 BOP1 S100A4 PELP1 NGDN CNBP GRB2 SNRPD2 FARS2 NOL11 APEX1 ZCCHC17 LONP1 COL14A1 CRNKL1 HSPA9 RPUSD3 EXO1 MRPS28 INTS10 ACAA2 RRBP1 PHRF1 EXOG PPARGC1A STRBP CWF19L2 SFPQ TSLIG3A RAVER2 NSA2 SPOUT1 RNASEK PUS7L PTBP2 MRPS12 PLRG1 RCL1 LSM1 MRPL10 MRPS18C LUZP4 WDR3 RPL3L WRAP53 MRPL46 TBL2 LLPH RPS19BP1 DENR SEC61B NXT1 EIF1B POLR2I ZNHIT6 DZIP3 EIF2AK3 GTPBP2 FASN EPRS1 DHX38 TARS1 DYNC1H1 NOP9 NOVA1 A1CF RSL1D1 TRNAU1AP MKI67 EEF2K TYW1 PDIA4 HNRNPK AARS2 HSPA8 CMSS1 DNAAF6 FUBP1 CHLSN PTRH1 C14orf93 NSUN6 DHX35 IPO8 SUGP1 SAP18 RPS8 SNRPB2 PRPF19 DMGDH SPATS2L MRPS26 MRPS9 ANGEL1 SMAD1 SRSF2 PNPT1 YTHDC2 EXOSC6 RRP36 LSM2 SKIC2 CCDC9 APOBEC3H UTP4 UNKL CPEB3 RTF1 LSM11 APOBEC3C SARNP DIS3L2 DBR1 ABT1 TOP3B EIF2AK2 RIOK1 INTS1 TEFM EIF2S3 XPO1 TRMT61A CPSF6 RBM17 ELAVL3 LSM3 CPSF1 AKAP8L RBMXL3 AIMP1 U2AF1L4 SNRNP40 GTPBP10 PCF11 UBE2L3 RPL30 APEH NARS1 TPR FASTKD4 NELFE GAPDH SRP14 IPO4 CASC3 TRIM71 CPEB1 RBFOX1 CDC42EP4 RPL27A ERI1 RARS2 ZC3H12C PUS7 CNOT4 MRPS35 MRPL37 SF3A3 RBM24 SPEN NARS2 TSLIG3C NOP56 GTF2F1 DHX40 MRPS31 NOC3L RBMX2 SYMPK TXN CLK1 PABPC1 BST2 CWC27 AFF3 DDX41 POLR2H GPATCH1 RPP38 AEN CRYZ DAZAP1 PHAX L1TD1 CORO1A HNRNPLL IARS2 METTL3 PHF6 PLEC PARP4 EIF5A EDC4 FUBP3 TIAL1 BRIX1 HNRNPA2B1 EXOSC8 EWSR1 TYW5 ZRSR2 LSM14A EIF4E1B UTP3 RNPS1 RTCA RBM44 NOL3 TDRD7 PSMA6 STN1 CFAP65 HNRNPD AATF RPF1 METTL1 PAN3 ATXN1 CD2BP2 LARS2 TFRC RPSA SRSF4 NYNRIN RPS27L EIF4H EIF4G1 PA2G4 AGO3 RAN PTCD1 DUS4L EIF2B1 RBM19 HEXIM1 RPUSD1 MARK2 STRAP RPS13 RPF2 RPN1 GNL2 CANX ATP5F1A TAF9 RPL26L1 ZC3H15 SRP72 HNRNPA1L2 RBMS3 PSMC1 SSU72 DDX47 RPL23A YWHAE FNDC3A HNRNPUL2 RPL22 IFIT3 LARP1B RPS6 QRSL1 ELAVL4 DUSP11 TRMT10B HENMT1 CDC40 RPLP0 BCLAF3 DNAJC17 ZFP36 ZCRB1 PURG RBMX RPS29 TENT4B TSR1 SMG9 PPHLN1 DZIP1 KHDC1 IARS1 PIH1D1 ENO1 RPL13A PRPF38A CSTB SRP54 PRRC2A DDX53 NMD3 NPM1 NOC4L BCCIP MRPS33 FASTKD1 SUPT16H TLR8 EIF3E GNL3 HSP90AA1 ZC3H7A NANOS1 CCNT1 PAIP2B TSN PDCD7 ESRP2 EIF3A SRRM2 DAZL RPL12 SNRNP35 RPL28 TRIM56 SMG6 MTRF1L H4C8 MSI1 CELF4 RPS16 BMS1 MTFMT RPP25 SNTB2 DDX54 RPL35A CARHSP1 TRMT61B EXOSC9 PPIL3 POLR2B DIAPH1 LSM5 MTPAP UNK XPOT GARS1 RIOK3 ARHGEF1 SRP9 AKAP1 HNRNPUL1 YARS1 SCAF11 EIF3B MRPL24 HMGB1 DXO DCP1B GOLGB1 PATL1 MTDH COA6 SUPT6H NOSIP DNAAF2 WT1 MAEL CLK4 IGF2BP3 RARS1 PARP1 CIRBP TARBP1 API5 CNOT9 DUS1L NCBP2 PAPOLA RPS2 EIF2S2 CNOT6L CNP FYTTD1 TNRC6A ERN2 CDK5RAP1 GRN RPL5 THOC3 REXO5 RBM45 CPSF3 BCDIN3D RP9 INTS5 BRCA1 ACTN4 KMT2C CCDC9B SRSF7 SMG8 EIF1AX TNS1 INTS3 SNRPC MRTO4 RPLP1 RO60 TFIP11 RBBP6 HNRNPA1 EDF1 MRPL27 CSDE1 RNASEH2C ESS2 EXOSC7 NQO1 LENG9 PPP1R8 TSEN54 PPARGC1B FLYWCH2 PRPF18 BAZ2B MRPS15 BTF3 POP4 MTRF1 TDRD12 DDX20 TNPO3 TIPARP DHX30 REXO2 ADARB1 MRPL51 ATXN2L RBM26 BZW2 ZFP36L2 FUS XRCC6 CNOT8 SAFB EIF3H MTO1 RPL3 TYW3 GTPBP3 ASH1L NAF1 SHQ1 PRPF8 SMG5 LRP1 SUPT5H FMR1 XRN1 PURB CNOT6 GLE1 TGS1 THUMPD1 ALKBH5 NAA15 DHX57 SF3A2 TSEN2 NUTF2 POU5F1 AFF1 DNAJC2 CELF6 PRPF40A PABPC1L C2orf15 PSTK ELAPOR1 TTF2 SMAD4 RACK1 MRPL42 RBM33 AZGP1 NOL12 IMP4 MPHOSPH6 RPL26 HUWE1 DDX59 MAK16 ZNF768 TUT7 EIF4E3 MFAP1 ADAT2 CLASRP PRPF6 NOL9 SMNDC1 SARS1 YBX2 FLNA AHNAK KAT8 ALKBH8 NUP153 MRPL34 HTATSF1 HNRNPH3 SNRPN RBM38 PARS2 MRPS18A HMGB2 SCAF4 TNRC6B TRIP6 FSCN1 AGO2 NME1 NPM3 RPS27A SRRT PES1 PPIL4 ELAVL1 RRP7A PKM PRPF4 SLC3A2 CWF19L1 MRPL45 LRRC59 CDC5L CRKL RPP14 RNASE9 OAS2 EIF2B5 TUFM MBNL2 EEF1AKMT2 FARSB SRSF5 TNPO2 ELAVL2 HNRNPAB MRPL11 URB1 C1D INTS7 MRPS22 TBL3 ZCCHC9 WDR43 ZC3H4 PTRH2 DDX52 TPT1 AARS1 RBM7 RBMXL1 IFIT1B R3HDM1 MRPL39 TOE1 SRSF6 MVP DNMT3B UTP15 SBDS EXOSC4 LGALS1 MEX3B RPL6 NANOS3 AGFG1 C11orf68 RANBP17 TRMT2A PPWD1 RBM8A HINT3 MRRF UTP25 FKBP4 RIDA NOP16 ADAR PTBP1 DIS3 HDLBP LSM7 CCDC86 SMAD7 RRP1B NUCLEOLIN MBNL1 ZYX BAZ2A DCN CSTF2T KIF1C PAIP1 LARS1 FAM120A ZGPAT NUDT16L1 DHX33 FAU R3HCC1L INTS8 NAP1L4 MRPL48 CCDC124 ZNF579 FXR2 MRPL14 HSPD1 DKC1 RPL37 RPS12 RPL35 GPKOW VARS2 SREK1 NVL INTS9 LARP4 PUF60 RPL10L SEC23IP FASTKD3 RBM12B PSMD4 EIF4G3 S100A16 HEATR1 PCBP2 MAZ RDM1 MKRN3 DCD ASCC1 MRPS7 ENDOG TENT5A RBM18 NUFIP2 GSPT2 RTL3 ISG20 PIWIL4 PURA TRMT1 OAS1 PEBP1 ISY1 NHP2 POLR2L DDX19B PAIP2 MRPL19 CTU2 RPS10 EDC3 SECISBP2 R3HDM2 POLR2G DDX46 ZFC3H1 TNPO1 SND1 SRBD1 SETD1A RIOK2 RPUSD2 SYF2 FASTK IFIH1 DZIP1L KHDC1L CHD3 PQBP1 LRRFIP1 FCF1 DIMT1 IGF2BP2 TRMT6 TLR3 STAU1 MEX3D INTS6 PABPC4 EIF3M ZC3H3 ILF2 SUMO1 RAVER1 RPS23 TYW2 MARF1 PPIE MRPS11 RBM48 SAMD4B UTP14A EIF6 DHX34 MEPCE DNTTIP2 IMP3 CCAR2 LARP7 DDX24 H1-2 PUM1 KHDRBS1 POLR2D ZCCHC14 NOM1 FTSJ3 ARHGEF28 SETD7 RPL10 EIF4B NOP2 RBMS1 MRPL17 IPO11 DDX49 ADAD2 POLRMT RBPMS MRPL21 MECP2 DDX31 IREB2 MRPL4 PPRC1 CPNE3 DARS1 RBM22 RBM20 NUDT16 PUS3 MRPL40 KHDRBS2 AQR EXOSC5 MANF DRG1 TDRD9 REXO1 URB2 GTF3A LRPPRC ILF3 MARS2 SFSWAP DDX23 INTS4 MTIF2 TENT2 PARK7 FKBP3 PTBP3 CAPRIN1 PAPOLG RPS7 XRCC5 DNMT1 RRP1 RTCB RNASE13 POLR2E QKI CSTF2 KHNYN MRPL47 UTP11 MYBBP1A TARS2 RIMS1 RPL8 NOP53 MRPS23 APOBEC4 LUC7L YTHDF1 HSPB1 EEF1E1 MRPL33 ADAD1 SF1 TRA2A TRMT44 ACO1 GSPT1 GLRX3 SURF6 LARP1 WDR83 EIF2B2 TFB1M CCDC47 ZFP36L1 HELZ2 RNF113A MRM2 HLTF CELF5 NGRN EIF1 SNRPB USP39 RPS3 RUVBL2 LCMT2 CNOT10 ALKBH1 MEX3A YRDC MRPL55 CARS2 GNL1 UBAP2 USP10 HNRNPF GTF2E2 THUMPD3 FDPS ETF1 DYNLL1 NOL8 RNASE2 TRMU RBM27 CNOT3 RSRC1 SNRNP25 CTIF UPF2 SMG1 TDRKH DHX37 FASTKD2 ALYREF CALR MRPL3 RPP21 ADK EIF2AK1 APOBEC3G RRS1 PHF5A RPS15A PSIP1 EZH2 TSFM INTS11 GANAB RPUSD4 DDX10 NR0B1 EIF3L PYM1 CALR3 RPL31 RRP9 DDX6 IPO13 CELF2 SAFB2 CCAR1 MKRN2 TSLIG3B RPL32 HNRNPR MRPS14 UBTF C1QBP SMAD2 UTP20 PIN4 CELF3 EIF1AD XPO6 PTRHD1 DCPS MRPL16 DDX18 SNIP1 H1-0 SNRPF DHX8 FIP1L1 RPL39L RNASE6 ZNFX1 ENOX2 RBM41 POP7 MRPL44 RNASE7 CPSF4L SETX SAMHD1 SERPINH1 RNASE10 SART3 DDX56 NONO DDX5 NAA38 PTGES3 CSTF3 PRPF3 RNF17 SIDT1 DCAF13 RAMAC WDR12 KIN FAM120C FARSA ZCCHC13 RBMS2 LUC7L3 MRPL38 UTP23 TRMT1L PAN2 TRA2B KHSRP FSAF1 GEMIN6 DDX50 YBX1 ZFR SF3A1 HBS1L ANG CHD2 AAR2 MPHOSPH10 ACIN1 SEPSECS MTIF3 SAMD4A TRIT1 RNASE8 PTCD2 UPF3A SKIC8 NOA1 NSUN4 TARDBP FBL PCSK9 SLC16A3 EIF3G TDRD6 TNRC6C IPO7 RNASE12 PDCD11 CACTIN UTP6 R3HCC1 PUM3 NPM2 RNASEH2A POLDIP3 RNASEH2B RPL36 WDR4 EIF4E2 LGALS3 KPNB1 PPIH NUSAP1 CMTR1 PIWIL2 RBM3 RANBP2 C1orf35 RC3H2 DDX60 XPO5 MRPS24 UBE2I ABCE1 POLR2F SRRM4 ADD1 PRPF38B PTPN1 MRPL35 DHX15 RPL24 EEF1A1 MAGOH SF3B4 SNRPA ELAC2 INTS12 TRPT1 NAT10 HADHB SYNCRIP JAKMIP1 METAP2 DDX43 TUT4 PUS1 NIP7 AUH TARS3 WBP4 TXNL4B EIF5 UBFD1 EEF1A2 IFIT2 ZC3H6 INTS2 SRSF9 RNASE1 PDCD4 MKRN1 TRAP1 NLRP11 URM1 TFB2M RALY PNLDC1 LSM12 MRPL50 CEBPZ TSNAX TRMT11 RPL7 MRPL53 HNRNPL MRPL43 TXNL4A DGCR8 OAS3 PIWIL1 IFI16 RBM15 G3BP2 TIA1 DHX36 LIN28A RPS25 C1orf52 EARS2 ERI3 EIF2B3 SEC63 SWT1 NOCT CPSF7 BARD1 RBM42 TCF20 ISG20L2 EIF4A3 CWC22 MRPL18 SNUPN RNPC3 MRPL58 PABPN1L EZR PRORP NCBP3 RPS15 CSTF1 PLD6 PRPF40B THRAP3 DDX27 SMAD9 RRP15 GRWD1 MRPL32 ZNF346 RPL18 WDR46 RCC2 PUM2 ERAL1 CMTR2 MSL3 FAM120B PRDX1 EEF1B2 HNRNPC HELZ YARS2 PEG10 SNRPD1 EIF2S1 MTHFSD CNOT1 RPS20 DDX19A RRP8 UPF1 P4HB ZCCHC3 RANBP6 RRP12 SRPK1 SRSF11 TFAM ENOX1 LYAR EEF2 STXBP1 RNASET2 MYEF2 SSBP1 EIF4E MRPS30 ZC3H14 PATL2 DUT MEX3C UBAP2L ZC3HAV1 CPEB4 NXF3 GEMIN8 PUS10 SRFBP1 HARS1 ZCCHC24 MRPL52 RPP25L DUS2 ZNF638 RBFOX2 CARS1 UCHL5 THOC2 SSB ARCN1 ZMAT5 RBMXL2 PDIA3 SNRNP27 DDX25 DICER1 EIF2D MOV10 ANGEL2 SNU13 SLU7 SRRM1 TRDMT1 GEMIN7 ALDH6A1 ZC3HAV1L NFX1 XPO4 MRPL20 MRPS16 PRIM1 HLA-A GNL3L TLR7 ALDH18A1 DDX39B ZRANB2 TRIM25 SRPK3 LRRFIP2 LAS1L RNASE3 FTSJ1 GEMIN5 RPL21 HNRNPA0 MAP4 RPS19 VARS1 MRPL1 LSM10 C4BPA ZMAT2 RBM23 GTPBP1 SRPK2 PTCD3 ZCCHC2 GPATCH4 RBM39 DND1 HNRNPM UBA1 METTL5 THOC5 YTHDC1 PPP1R10 SF3B2 TES NXT2 RPL38 AARSD1 POP5 NOP58 MRPS34 RPL15 SRPRA CCT6A CSRP1 SLIRP DHX16 MRPL36 ANKHD1 GCFC2 SARS2 RPS9 YWHAZ NSUN2 TUT1 ZNF622 RPP40 TRMT10A HABP4 MTREX HNRNPH2 NOC2L CSDC2 IFIT5 IMMT RPS24 MRPS18B MRPS5 SF3B1 PDE12 THUMPD2 WDR6 UPF3B NUDT21 XIRP1 TSR2 SIDT2 SLC4A1AP USP36 RAE1 GTPBP4 PUSL1 ASS1 CNOT11 EIF3J RCC1L TRMT5 EIF3I SORBS2 CNOT7 CKAP4 EIF4A1 LSM4 WRN CAST PRPF39 EXOSC10 ZC3H12B WDR75 HDGF INTS6L BCLAF1 NSUN3 TASOR SECISBP2L RBM25 DIS3L AFF4 SYNE1 DNAJC21 YBX3 PABPN1 NUP42 SCG3 ZC3H18 EFTUD2 KGD4 MRPL12 IGHMBP2 RBM47 TARBP2 SERBP1 HNRNPDL BZW1 PNN ABCF1 YWHAG SMAD6 NOL6 MRPL9 CWC25 CELF1 KRT18 MRPL13 CLK3 THOC7 MCTS1 UHMK1 FBXO17 RBM46 RBM5 IGF2BP1 EIF2A NOB1 RUVBL1 MRPS10 PPAN MAGOHB RNASEL FNDC3B PNRC2 NCBP1 EEF1D EEFSEC LSM6 ESRP1 ZMAT3 CCDC59 STAU2 PRPF31 SMG7 RBM15B SRSF12 NOVA2 PABPC3 CPEB2 POP1 MATR3 RBM34 EIF4G2 BOLL NOP14 RBM6 TOP1 SCAF8 TRUB2 DDX17 MRPL41 EBNA1BP2 RPS21 BICC1 ANXA2 SRP19 FASTKD5 LTA4H ZNF326 AGO1 SNW1 TRMT2B TCERG1 HNRNPU THG1L OASL ZC3H10 TSEN34 MBNL3 GPATCH8 RNMT RPLP2 EXOSC3 ZC3H13 METTL14 KARS1 ADAT3 DROSHA G3BP1 ELAC1 RBM10 IPO5 EIF4A2 MRPL49 TWF2 APOBEC2 RBM43 SNRPA1 CNOT2 EIF3K TSR3 ZC3H7B TENT4A PIWIL3 PCBP1 POLR1E UTP14C THOC6 SRP68 KTN1 YTHDF2 AIMP2 MRPS2 DEK PARN EIF5AL1 SRSF3 USB1 RPL11 SF3B5 SETD1B FAM32A GFM2 DDX42 SNRNP200 DDX55 AKAP17A RTRAF NOP10 XAB2 RNH1 RIGI DHX32 DRG2 CCT4 ZNF385A PELO RBM12 UTP18 TPD52L2 EIF2AK4 MOV10L1 PWP2 ADARB2 CHTOP MTG1 PRP4K MRPL15 CAPRIN2 RBM28 GRSF1 GEMIN4 HNRNPH1 SRSF1 EXOSC2 THOC1 MRPS6 PCBP4 NOL10 MRPL22 SSRP1 RALYL FRG1 FTO MRPL28 CAVIN1 RNASEH1 TAF15 PRRC2B RPP30 CPSF4 SUPT4H1 SAMSN1 SART1 DHX29 TDRD10 METTL16 NSUN5 XPO7 GEMIN2 DHX9 HNRNPA3 CHERP MDH2 SON NDUFV3 TRMT112 RPL18A SLBP LRRC47 HEXIM2 TDRD5 MRM1 MSI2 PABPC5 AKAP8 TRNT1 DDX28 RTN4 EXOSC1 ZCCHC7 PRKRA EIF5B HSP90AB1 DDX4 DQX1 RPGR SUPV3L1 PIH1D2 BUD13 QTRT1 FDXACB1 WDR5 ZNF106 TERT NANOS2 ANKRD17 GUF1 NOLC1 DDX3X KNOP1 ATXN2 CPSF2 DDX21 ARL6IP4 MRPS25 GFM1 REPIN1 RPS11 RNF113B N4BP1 SMAD3 SLTM TRUB1 ENDOV RPL37A CDK9 NXF1 ATP5F1C RBFOX3 GAR1 MRPS21 U2AF2 DARS2 RPL13 RPL27 WARS2 PPIG NIFK PRR3 ZFR2 PKN2 DCP2 ZC3H12A DDX1 TEP1 RPS4X KHDRBS3

Column: 41467_2022_34568_MOESM9_ESM.xlsx-Supplementary_Fig_9c-Unnamed_1
Genes (10): RPS11 PRPF8 NCBP2 SRSF7 U2AF2 WDR43 SFPQ HNRNPK SF3A3 RBM22

Column: 41467_2022_34568_MOESM9_ESM.xlsx-Supplementary_Fig_11b-Supplementary_Fig_11b_the_number_of_RBP-regulated_drug-associated_transcripts_among_different_categories_of_RBPs; 41467_2022_34568_MOESM9_ESM.xlsx-Supplementary_Fig_11c-Supplementary_Fig_11c_The_number_of_RBP-associated_anti-cancer_drugs_among_different_categories_of_RBPs
Genes (128): FKBP4 HNRNPK FMR1 EIF4G2 AKAP8L DDX59 PPIL4 XPO5 RBM15 TIA1 LARP7 PCBP1 DDX52 SF3B1 FUS SLTM HLTF RBM22 GTF2F1 HNRNPU NPM1 TAF15 RO60 DKC1 HNRNPUL1 SSB BCLAF1 SBDS AATF KHDRBS1 PUM2 DDX21 LARP4 APOBEC3C HNRNPL AGGF1 FXR1 CPEB4 SF3A3 TARDBP PUS1 XRN2 NOL12 FXR2 CSTF2 NCBP2 U2AF2 SMNDC1 FASTKD2 U2AF1 SFPQ SERBP1 METAP2 AARS1 FUBP3 SF3B4 EIF3D SAFB2 FTO MATR3 GEMIN5 NKRF DDX24 DHX30 FASTKD4 IGF2BP2 SUGP2 IGF2BP3 DDX6 HNRNPC XRCC6 WDR43 UPF1 PCBP2 NIP7 PRPF8 EIF3G LIN28B PTBP1 ZC3H8 UCHL5 PPIG UTP18 PUM1 EWSR1 CSTF2T RPS11 HNRNPA1 IGF2BP1 PRPF4 KHSRP GPKOW TRA2A PABPC4 HNRNPM AKAP1 TIAL1 WRN DDX55 LSM11 ILF3 RBFOX2 CPSF6 MTPAP DDX3X NSUN2 SRSF1 YBX3 SUPV3L1 ABCF1 DDX51 DROSHA GRWD1 EFTUD2 SRSF7 FAM120A PHF6 QKI SRSF9 NONO SND1 SUB1 ZRANB2 GRSF1 BUD13 AQR SLBP G3BP1

Column: 41467_2022_34568_MOESM7_ESM.xlsx-Supplementary_Data_5-Unnamed_1
Caption: ribosomal and spliceosome RBPs29. To extensively examine the expression specificity of RBPs, we collected 17**5**  Dataset 5
Genes (1740): GLRX3 NAA38 RPUSD1 TRIM71 QTRT1 NOVA2 RRBP1 SRSF5 ZFP36L2 FTO RPUSD3 ZC3H12D ZC3HC1 CCT4 HARS2 PPP1R10 CAPRIN2 HEXIM2 RPS3 RPL18A SNRPF TYW5 EXOSC3 TSR3 LGALS3 BRCA1 SNTB2 LSG1 IFIT2 NAF1 PTRH2 TES CWF19L1 HNRNPH1 FUBP3 RPL23 UPF2 UNKL SRFBP1 RNASE7 LSM10 CRKL PURB FASTKD2 RPS12 DMGDH NOL11 SMAD2 CCAR1 RALYL ADAT3 XPO7 EEF1A2 MRPL47 STXBP1 PKM CD2BP2 PAPOLA EIF1AX PELO TRMT11 THOC2 NIP7 SCAF11 RBM15 EIF2AK1 HLTF SRRT STRAP C14orf93 BYSL PRPF4 GAPDH SUPT16H MRPS23 RPS13 RPL27A WDR4 DDX39A QKI POLR2E TRMT13 PUS7 RBM4 KRI1 HNRNPR TFAM HNRNPD HEATR1 IFIT1 PAN2 SETD1A MPHOSPH6 PABPC1L2B TEX13A SON BMS1 ZC3H12C YBX1 SBDS CLK1 SMG1 IFI16 RNASET2 RPS6 POLR2J2 EXOSC5 MBNL2 LIN28B DDX3X RBM44 TEFM CNOT9 RBM46 NYNRIN DHX9 DSP DDX4 PNN PPIH FRG1 EIF1AY MRPL33 TRIM25 SRSF9 MRPL32 GTF2F1 EIF2AK4 OAS3 AKAP8 DDX56 HLA-A ALKBH8 RPL22 POP4 TLR3 MRPS25 C4BPA DAZ2 POLR2A AZGP1 RPP30 TAF15 RPS19 DDX52 ZNF326 MBNL1 TARS1 PPIL3 PCF11 NSRP1 ANXA2 TOP1 IGF2BP1 RBM38 DDX3Y XAB2 CAPRIN1 CELF6 HEXIM1 DDX19B DYNLL1 PTRH1 ERAL1 GEMIN2 HNRNPH2 YBX2 YTHDF2 RCC2 PRRC2B MRPL14 SRSF12 EIF1 NCBP1 TRMT10C PIWIL4 PPRC1 EIF4G1 RPL35 ZNF473 SNRNP70 SLC4A1AP FBL MECP2 NOC4L RBM23 MRPL55 DIS3L2 THOC6 SF3B2 SRSF7 SLIRP MRPL36 SLC16A3 AGGF1 JAKMIP1 RNASEH1 IPO5 EZR TRMT112 ZFC3H1 TLR7 ELAC2 R3HDM2 MRPS6 HADHB TUT4 PRPF19 RUVBL2 MRPS12 CDK9 THUMPD3 PUF60 SYF2 ISG20L2 ILF3 PCBP3 TSLIG3C RIMS1 DHX37 ZC3H8 NMD3 NIFK RPL37 NAA15 ESF1 GTPBP4 WDR6 KRR1 EIF4E DDX49 NKRF EIF2D SKIC8 DIAPH1 DDX10 CCAR2 U2AF2 LARP7 NOSIP RPL21 NOL8 ZNHIT6 RBMX2 DDX5 LSM2 LSM7 ZC3H6 RPP25L SF3B3 ENO1 TRMT61B RANBP17 PRRC2C TRMT44 LGALS1 HTATSF1 SNRPB2 SLTM EIF5AL1 SRRM4 SMG9 CPSF6 GPATCH1 TSEN34 TRIM21 DDX23 FMR1 RPL37A U2SURP XPO5 MTPAP ESRP2 AEN QTRT2 RNASE10 DYNC1LI1 DARS2 SNRPD2 INTS12 HENMT1 ADAT1 ELAVL1 EIF4G2 CRYZ EIF4ENIF1 EIF4B MRPL50 PTGES3L-AARSD1 PTCD3 RPL39L AGO3 HNRNPA1L2 DQX1 GSPT2 MRPL3 RBMXL1 STAU2 PUM2 AFF2 CSTF2 TENT5A APOBEC3H SUPV3L1 RPL24 ZC3H13 DAZAP1 PTBP1 FAM120B RNASEH2B DEK ANG SPATS2 SMAD9 HNRNPK NANOS3 CELF3 MRPS16 KAT8 POLR2I EIF2B1 RPF1 NQO1 ADK PRP4K DAZ4 CCNT2 FTSJ1 RNASE8 RNASEH2C PHAX RSRC1 RBFOX1 SNRPG BUD13 UBTF SNRPD3 YTHDF1 PLEC HMGB2 SF3B1 RBM24 BOLL TERT DHX36 PUS7L MCTS1 MRPL40 CCDC59 WDR12 NOCT NXF2B ZC3H7B EIF3E PRPF40A LRRFIP1 NUP153 WARS1 BCCIP HERC5 EWSR1 DDX17 LARP4 HNRNPC CTU1 HINT3 DDX28 MEX3C TDRD10 PUS1 RPS8 DDX21 BCLAF3 UBAP2 SAMD4A UBE2I ARL6IP4 NONO EIF3D NOA1 FLNA RSL24D1 DHX30 RNASE13 TNPO3 DUS4L GEMIN6 DND1 PTCD2 TNRC6A NFX1 CNOT10 PRDX1 CANX MSL3 CACTIN RBM43 YWHAE CTNNA1 FARSB MRPL45 DZIP1 TSEN2 EEF1B2 S100A16 RTN4 MRPS33 APEX1 GAR1 NUTF2 SNRPN ASS1 RPL3L RPGR UPF3A TSLIG3B FNDC3B DNAJC2 MTHFSD RPP38 MRPS10 NXF1 LSM5 USO1 POLR1G TENT4A PARK7 NSUN4 AFF1 NXF3 ZCCHC9 ZNF385A AARS1 PRPF8 GPKOW IPO11 DDX31 EIF3H IFIT3 CNOT8 AIMP2 MTIF2 DCD R3HCC1L CSTF2T APOBEC3F MRPL27 TRIM56 POLR2J SRBD1 ZC3H10 NOP9 PRPF38A GCFC2 NCBP3 AAR2 RBMY1B IPO9 EDF1 IGF2BP3 MKRN2 ZMAT3 TSR1 RBM47 SRSF3 MTRF1 MSI1 H1-0 RANBP6 MIF4GD TPR DHX33 XIRP1 PDE12 RNASE11 RPL28 FBXO17 TYW2 SSB WDR43 MRPS24 PPAN CWC25 POLR2G ADD1 NOLC1 PIN4 RPL26L1 ENDOV SMAD1 PTPN1 SERBP1 ZNF346 POLR1E DDX42 CELF1 PRPF39 DXO ELAC1 TFB1M TIPARP RARS1 SLBP TFRC RNPS1 XPOT RPS18 RPUSD4 PPIA MRPS11 CELF5 MRPL49 LAS1L HNRNPU CNOT6 MRPS21 THOC1 ZCCHC3 EIF4A2 ABT1 RPL13A MARS2 CPSF1 EIF3M RBMY1F EIF2B2 TPT1 CHLSN NVL SEC63 TDRD12 RPS16 UTP25 CELF2 ZCCHC14 CSDE1 TRPT1 IPO8 LSM11 SNRPC DUT SMAD4 NXF2 DUS1L POLR2K TFIP11 ADARB2 SECISBP2L LSM14B RNMT EIF2AK2 LUC7L CPSF7 TLR8 EIF4E2 SF3A1 SRRM1 TDRD5 MRPS35 SRP14 XPO6 UTP11 EIF3I EIF4G3 ETF1 WDR46 MKRN3 RPL11 G3BP2 RBM22 SCAF1 CPEB1 DZIP3 RPL12 CNOT4 AGO4 CELF4 XPO4 RPL34 YBX3 POLR2L HSP90AB1 PRR3 MRM2 SPATS2L RPL10L SUGP1 DCAF13 DUS2 DCP1A ZNF239 ZMAT2 EEF2 DIS3L SCAF8 BOP1 EIF2S2 RPLP0 LSM4 SFSWAP RRP1 EIF2S1 RBM4B DHX15 TSEN54 CWF19L2 RBM15B MRPL53 THOC3 SSU72 AATF TENT2 DKC1 RPS15 LRRC59 FASTKD1 REXO2 SMNDC1 RPL8 POLR2J3 NOP16 RPL38 SPEN PPIB EIF2S3 GEMIN7 TASOR RPL32 STRBP METTL3 HNRNPUL1 MRM1 CLP1 ENDOU SRP54 INTS8 KHDC1 RPP14 HNRNPA1 ATXN2 PRPF31 EEF1D TAF9 CNOT11 ZRANB2 RO60 RRP8 KGD4 PSIP1 EEFSEC TRA2B THUMPD1 AKAP17A PPIE RNF113B HSPA1B ZCCHC24 PABPC1L FSAF1 MRPL2 SYNE1 SRP72 ZNFX1 STAU1 RDM1 HELZ RNF113A PRKRA PAN3 MRPL13 ELAVL4 RAMAC SYMPK RPLP2 PARP12 CRNKL1 KHDRBS2 RNASE4 C1orf35 PYM1 RBM14 SNIP1 ZNF106 PRRC2A TBL2 FARS2 TRMT2A ANGEL2 USP39 RBMXL3 NHP2 ZC3H12B YTHDF3 EIF5B CORO1A INTS6 SF3B5 DBR1 TDRD3 UTP15 C1D GNL1 RBM12B RPL35A GATC RPF2 SLC3A2 SRRM3 MRPS2 RCL1 MRPL51 NARS2 LTA4H ERN1 LCMT2 RPS4Y2 DCP1B DRG1 SUZ12 RBM11 TYW1 PUS3 CCDC9 ZNF622 TARS3 SHQ1 APOBEC2 SNUPN LRRC47 CLASRP CPEB3 ZFP36L1 MRPL9 APOBEC3C PUSL1 IREB2 RRP9 TUT1 NXT2 UPF1 EDC4 UHMK1 LRPPRC DNAAF2 HNRNPL NAT10 BARD1 KHDRBS3 RPL5 DDX59 EIF2B3 SND1 FASTK PABPC3 TRUB1 APOBEC4 CPEB4 HELZ2 CSRP1 UTP4 GTPBP2 DRG2 XRN1 USP10 LARP1 HNRNPH3 GRSF1 ERN2 QRSL1 EXOSC9 DHX38 SMAD6 HSPA9 RBPMS2 MRPL48 METTL16 ELAVL2 MKRN1 GFM1 THG1L TARS2 UTP3 RPL36 TARBP1 MRPL21 SRPK3 ACO1 AGO2 UTP14A PABPN1 RBM19 DAZ3 EIF5A DZIP1L GPATCH8 EIF3L POP5 RCC1L PTBP2 ZNF638 PABPC4L SYNCRIP DDX24 PSTK WDR36 SRSF2 CALR SUGP2 SNW1 RBM39 NELFE SRPRA MRPL12 MRPL15 MRPL17 SF1 CLNS1A XRCC5 DNTTIP2 ZCRB1 PLRG1 NOL3 MRPS7 SNRPE PPHLN1 MRPL54 MANF IMP4 DDX19A ISG20 MATR3 PIWIL3 MPHOSPH10 DDX47 RPLP1 FAU SNRPB FUS ZC3H11A DGCR8 MRPL28 MRPS30 DDX41 UPF3B FDPS DDX39B RPS29 BCDIN3D MRPS9 KHNYN RAVER2 SAMHD1 COL14A1 TXNL4A ZC3H18 CASC3 SUPT4H1 NOL9 TSLIG3A MARF1 DDX6 DUSP11 MAP4 NOP58 BICC1 CPEB2 RBM3 TDRD6 RPS20 CAST S100A4 XRN2 UBE2L3 PTRHD1 NOP2 FKBP3 TNPO1 RIOK1 EIF4E1B TRMU MRPL11 H1-5 NUFIP2 DDX46 PUS10 MAK16 HSPD1 PRORP MRPL4 PRKDC GEMIN4 NOL7 RNASE12 RPS24 MTG1 VARS1 DDX25 SRSF8 RPL3 UBFD1 EXOSC10 SARNP PARP4 MEX3D FYTTD1 ALKBH1 SETX TOP3B RPL10 SMG8 MTRF1L RBMS1 SMAD3 HNRNPLL TRMT1L NSUN2 RNPC3 ZCCHC2 YTHDC2 ZC3HAV1L EIF3C NOL10 EEF1G ADAT2 ATXN1 RTF1 GTF3A ZNF768 MAZ BST2 BCLAF1 KHDC1L REPIN1 NSUN7 URB1 MRPL18 TUFM MRPS26 THOC7 RRS1 SRA1 PIWIL1 UBA52 CHTOP RBM28 MRPS5 LRP1 CPSF2 RSL1D1 EIF6 DNAAF6 LARP1B NARS1 NUDT16 PAIP1 CMSS1 EEF2K CLK2 CPSF4 RBM7 PUM3 EIF2B5 ERI2 PWP2 GEMIN5 RPL27 NUDT16L1 MAEL ALYREF UTP18 ACTN4 RBM42 RBM41 MRPS22 TSR2 USB1 EBNA1BP2 INTS1 IMMT ABCF1 PURA PINX1 API5 GLE1 DHX35 PNRC2 RBM12 DNAJC21 IFIT1B POP1 NPM3 SCG3 TSFM P4HB SERPINH1 HSPE1 CSTF1 SRSF10 MRPS15 CCNT1 TDRD7 TUT7 YRDC AUH PRPF6 EIF5A2 MRM3 ZC3HAV1 PHRF1 ELAVL3 PEBP1 RPL36A CNBP TPD52L2 RPSA WDR5 NOP10 SRP68 TARBP2 TYW3 INTS4 PNLDC1 MTFMT RBMS2 ANKHD1 URM1 GEMIN8 ASCC1 DDX60 SNRNP48 FASTKD5 GTF2E2 MBNL3 HNRNPF RBMXL2 SNU13 RRP12 PURG LUZP4 METTL2A MRPL37 RPL30 MRPS31 TENT4B EIF5 IPO4 PABPN1L KIN RBM20 BTF3 TEP1 SUPT6H RPL7L1 HNRNPAB CMTR2 TOE1 RBMX TNRC6C HNRNPA2B1 ALKBH5 THRAP3 SFPQ HSP90AA1 TIAL1 RPL36AL DDX27 TTF2 LSM3 PABPC5 DDX43 ATXN1L LLPH RIOK2 TRMT10B DDX60L INTS3 NCBP2 FKBP4 SETD7 PSMC1 PARN AFF4 RPL14 CHD2 KNOP1 RRP1B SEC61B LSM1 SIDT1 APEH SMG7 ZNF579 FIP1L1 BRIX1 MRPL44 GTPBP10 RPS14 PNPT1 G3BP1 ZFR2 UBAP2L RPS2 SRSF6 NUDT21 EXOSC4 TARDBP DHX8 PPWD1 DHX40 TIA1 APOBEC3G SNRPA ADAR WARS2 TFB2M RNASE1 EXO1 RRP7A ADARB1 RRP36 RDX HDGF PIWIL2 RTCB RPS15A AARS2 RPL7 TDRD1 POLDIP3 NOC3L RBM25 U2AF1L4 FBLL1 MRPL30 RPS23 SARS2 COA6 RPL4 LRRFIP2 SAMD4B METTL5 CKAP4 RPS27L SUB1 U2AF1 PABPC4 TRDMT1 SLU7 OAS2 UTP6 UTP20 DHX57 FTSJ3 RBM26 GANAB SETD1B CCDC124 PCSK9 SAP18 MRPL1 DIS3 HARS1 EIF2B4 MRPL34 CSDC2 RPL10A DENR EIF3B EIF2S3B METAP2 PPARGC1B PSMD4 MTDH SAFB2 ZCCHC17 DUS3L RBM34 DDX50 SRRM2 RBMY1E MRPL58 EXOSC6 FNDC3A GNL2 CDC42EP4 AHNAK RPL29 SMAD5 KMT2C NLRP11 RTRAF TRMT1 PRIM1 RPP21 SORBS2 RPS4X RPS28 R3HCC1 MTRFR ALDH18A1 RBBP6 RRP15 ATP5F1C NME1 SUCLG1 BZW1 RPS10 RPL31 DROSHA KHDRBS1 MRPL16 BAZ2B PEG10 C1QBP PAIP2 C11orf68 OAS1 TRNAU1AP POP7 TRNT1 NCBP2L PPIG PA2G4 CTU2 PABPC1L2A FUBP1 MRPL35 RPS27 MAGOH FXR1 RBMS3 GRN MRPL41 PCBP1 SMG5 SNRNP40 MRPS18C GFM2 MRPL52 METTL14 GUF1 RIDA TXN ZCCHC7 IFIT5 GTPBP3 MRPL39 MYEF2 SART1 HNRNPDL AGO1 MSI2 LONP1 RNF17 POLR2F RPL19 ZFR CIRBP EIF4E3 ZC3H7A SNRNP25 MRPS27 ZFP36 INTS9 RIGI RPL6 EIF1AD RBM18 DCN INTS10 PAPOLG MRPL23 METTL25B NPM2 NOL6 N4BP1 PELP1 CEBPZ NR0B1 RPL15 EDC3 ABCE1 ISY1 ZC3H3 TSEN15 CFAP65 MRPS28 RAN RPS11 ZRSR2 SSRP1 WDR83 MRPL42 TCERG1 RUVBL1 PLD6 SIDT2 CDK5RAP1 CPNE3 TGS1 TCOF1 RANBP2 DHX32 PABPC1 RPS21 POU5F1 IMP3 SNRNP35 RNASE6 LUC7L2 MRPS18A EEF1E1 MARK2 TRMT2B EIF4A1 MRPL24 SRPK1 RTCA MEX3B EXOG PTCD1 TNRC6B ANGEL1 THOC5 NOVA1 HMGB1 UTP23 DDX18 LIN28A YWHAG HNRNPUL2 KIF1C THUMPD2 FCF1 DCPS IARS1 EXOSC2 NXT1 EIF3A NAP1L4 TRMT10A URB2 PRPF18 CCDC47 NGDN DHX29 CSTF3 RPL9 PTGES3 YWHAZ SURF6 ARCN1 RPP40 POLR2H GNL3 SMAD7 AARSD1 SRSF1 PRPF3 PCBP2 CPSF3 HDLBP RNH1 SPOUT1 FXR2 PPARGC1A MRPL46 CALR3 ZNF598 A1CF MRPL38 SLC25A5 POLR2D INTS2 MVP UBA1 CISD2 PES1 RPS26 FAM120C MTREX RNGTT MRPS14 PPP1R8 RBM48 GNL3L RPP25 TRUB2 ESRP1 ATXN2L RBM8A GTPBP1 APOBEC1 ACAA2 HABP4 RPS27A MKI67 NPM1 RPL7A DDX55 KPNB1 TRAP1 NOM1 CWC15 SCAF4 DHX58 NSUN3 RPL13 SMN1 TSNAX ALDH6A1 ANKRD17 AKAP1 ZC3H15 RPL26 RPS3A SRP9 SEPSECS ZCCHC13 MRPL43 NDUFV3 PATL1 IGHMBP2 SUMO1 MRTO4 CCDC137 RBMY1D HBS1L SNRNP200 PRPF40B REXO1 GRWD1 TSN FASTKD4 EXOSC7 GRB2 DDX54 PPIL4 SNRPD1 TDRKH H4C8 NSUN5 ZC3H4 LSM12 AIMP1 EZH2 FARSA PNO1 PDIA4 PKN2 RC3H1 CCDC9B TWF2 METTL1 RPS25 EIF3G RIOK3 PDCD4 NUSAP1 SNRNP27 CDC40 SEC23IP DDX53 ILF2 C1orf52 DHX16 RBM17 METTL2B PARP1 IFIH1 EED RNASEK EMG1 TNS1 RARS2 SECISBP2 NOP14 STIP1 DNMT1 ATP5F1A SRSF4 WRN AQR RTL3 TDRD15 RBM10 RPS5 AGFG1 RPS17 SAMSN1 PAIP2B TST MRPL20 RP9 HNRNPCL1 CCT6A RBM27 RAVER1 ZC3H14 BZW2 ELAPOR1 UNK MRPL19 LUC7L3 SUPT5H EIF3CL RPL39 KTN1 TRMT6 LYAR SMN2 WDR75 DARS1 DICER1 NUP42 CSTB RBM45 RNASE3 ENOX2 SRPK2 CTIF TDRD9 DDX1 CARHSP1 RPS7 DCP2 PDCD11 DAZL TRA2A HNRNPA0 RNASEH2A RPL18 CHERP MRPS34 APTX PCBP4 SAFB RBPMS DDX51 MOV10 VARS2 RNASEL RPS9 WT1 RALY FLYWCH2 MDH2 RPL23A GOLGB1 SREK1 YARS1 TCF20 SKIC2 RPUSD2 UTP14C ARHGEF28 CLK4 ADAD1 PSMA1 AKAP8L PHF5A WRAP53 HUWE1 MRPL10 DYNC1H1 EIF1B SF3A3 STN1 MTIF3 TRIT1 HSPA8 LENG9 DNAJC17 AFF3 RACK1 SF3B4 DAP3 RBFOX2 RBMY1J MRPL22 PQBP1 XRCC6 CLK3 TBL3 CNOT1 TNPO2 PARS2 ADAD2 MAGOHB RPN1 EFTUD2 MTO1 MOV10L1 FDXACB1 ENOX1 MEX3A PSMA6 IGF2BP2 EIF3K TRMT61A EEF1AKMT2 TXNL4B REXO4 RAE1 TRIP6 INTS7 CNOT3 NANOS1 IARS2 PUM1 SRSF11 DHX34 MRRF NOC2L EIF4H MRPS18B EIF2A GPATCH4 NGRN LSM6 FSCN1 DAZ1 CWC22 EPRS1 NUCLEOLIN NOP53 UCHL5 RPS19BP1 FASTKD3 BAZ2A TRMT5 CARS2 DDX20 IPO13 LARS1 SNRPA1 SRP19 KARS1 ZCCHC8 NSUN6 ZMAT5 USP36 LSM14A SMG6 CAVIN1 WDR3 H1-2 ASH1L EARS2 PDCD7 INTS11 MRPS17 NSA2 CCDC86 NANOS2 PHF6 SF3A2 EIF4A3 HSPB1 EIF2AK3 RPL41 RPL17 ARHGEF1 MFAP1 RBM5 ZC3H12A CHD3 INTS5 SART3 CNOT2 RBMY1A1 ERI1 KHSRP RPL22L1 CNOT7 YTHDC1 NOB1 ESS2 GSPT1 CNOT6L INTS6L SSBP1 XPO1 CDC5L TMSB4X NUFIP1 RC3H2 HNRNPM YARS2 NOL12 DIMT1 DALRD3 RBM33 MEPCE LARS2 FASN RBFOX3 PIH1D1 L1TD1 DNMT3B OASL CNP IPO7 ENDOG FAM32A CARS1 C2orf15 KRT18 PTBP3 RBM6 POLRMT ACIN1 SWT1 PDIA3 RNASE2 MYBBP1A POLR2B LARP4B ERI3 PSPC1 PIH1D2 CWC27 EXOSC8 RPS4Y1 CMTR1 FAM120A EIF3J CPSF4L R3HDM1 PRPF38B EEF1A1 ZGPAT EXOSC1 LARP6 PATL2 ZYX WBP4 NOP56 HNRNPA3 PAPOLB
